Source: Rummagene, which extracts columns of genes from supplementary tables. Genes are given as human symbols even where the study used another organism, and not in the table's order.

Genes (573): ABTB1, ABTB2, ABTB3, AMFR, ANAPC11, ANKFY1, ANKIB1, AREL1, ARIH1, ARIH2, ARK2C, ARMC5, ASB10, ASB11, ASB13, ASB14, ASB15, ASB16, ASB17, ASB2, ASB4, ASB5, ASB6, ASB7, ASB8, ASB9, ATRX, BACH1, BACH2, BARD1, BCL6, BCL6B, BFAR, BIRC2, BIRC3, BIRC7, BMI1, BRAP, BRCA1, BTBD1, BTBD10, BTBD17, BTBD2, BTBD3, BTBD6, BTBD7, BTBD8, BTBD9, BTRC, CBL, CBLB, CBLC, CBLL1, CCIN, CCNB1IP1, CCNF, CGRRF1, CHFR, CISH, CNOT4, COP1, CPSF1, CRBN, CUL9, DDB1, DPF1, DTX1, DTX2, DTX3, DTX3L, DTX4, DZIP3, ECT2L, ELOA, ENC1, FANCL, FBH1, FBXL12, FBXL13, FBXL14, FBXL15, FBXL16, FBXL18, FBXL2, FBXL20, FBXL3, FBXL4, FBXL5, FBXL6, FBXL7, FBXL8, FBXO10, FBXO11, FBXO15, FBXO16, FBXO17, FBXO2, FBXO21, FBXO22, FBXO24, FBXO25, FBXO27, FBXO28, FBXO3, FBXO30, FBXO31, FBXO32, FBXO33, FBXO34, FBXO36, FBXO38, FBXO4, FBXO40, FBXO41, FBXO42, FBXO44, FBXO45, FBXO46, FBXO5, FBXO6, FBXO7, FBXO8, FBXO9, FBXW11, FBXW2, FBXW4, FBXW5, FBXW7, FBXW8, G2E3, GAN, GMCL1, GTF2H2, GZF1, HACE1, HECTD1, HECTD2, HECTD3, HECTD4, HECW1, HECW2, HERC1, HERC2, HERC3, HERC4, HERC5, HERC6, HIC1, HIC2, HLTF, HUWE1, IBTK, IRF2BPL, ITCH, IVNS1ABP, KBTBD11, KBTBD12, KBTBD2, KBTBD3, KBTBD4, KBTBD6, KBTBD7, KBTBD8, KCNA1, KCNA2, KCNA3, KCNA4, KCNA5, KCNB1, KCNB2, KCNC1, KCNC2, KCNC3, KCNC4, KCND1, KCND2, KCND3, KCNG1, KCNG3, KCNRG, KCNS1, KCNS2, KCNS3, KCNV1, KCTD1, KCTD10, KCTD12, KCTD13, KCTD14, KCTD15, KCTD16, KCTD17, KCTD2, KCTD20, KCTD21, KCTD3, KCTD4, KCTD5, KCTD6, KCTD7, KCTD8, KCTD9, KDM2A, KDM2B, KEAP1, KLHL1, KLHL10, KLHL11, KLHL12, KLHL13, KLHL14, KLHL15, KLHL17, KLHL18, KLHL20, KLHL21, KLHL22, KLHL23, KLHL24, KLHL25, KLHL26, KLHL27, KLHL28, KLHL29, KLHL3, KLHL30, KLHL31, KLHL32, KLHL33, KLHL34, KLHL36, KLHL4, KLHL40, KLHL41, KLHL42, KLHL5, KLHL6, KLHL7, KLHL8, KLHL9, KRT8, LGALS3BP, LNX1, LNX2, LONRF1, LONRF2, LONRF3, LRSAM1, LTN1, LZTR1, MAP3K1, MDM2, MDM4, MEX3A, MEX3B, MEX3C, MEX3D, MGRN1, MIB1, MIB2, MID1, MID2, MKRN1, MKRN2, MKRN3, MNAT1, MSL2, MUL1, MYCBP2, MYLIP, MYNN, NACC1, NACC2, NEDD4, NEDD4L, NEURL1, NEURL2, NEURL3, NFX1, NFXL1, NHLRC1, NOSIP, NSD2, NSMCE1, OBI1, OSTM1, OTUD7A, OTUD7B, PATZ1, PCGF1, PCGF2, PCGF3, PCGF5, PCGF6, PDZRN3, PDZRN4, PEX10, PEX12, PEX2, PHF7, PHRF1, PJA1, PJA2, PML, PPIL2, PRKN, PRPF19, RAB40A, RAB40B, RAB40C, RABGEF1, RAD18, RAG1, RAPSN, RBBP6, RBCK1, RBX1, RC3H1, RC3H2, RCBTB1, RCBTB2, RCHY1, RFFL, RFPL1, RFPL4A, RFPL4B, RFWD3, RHOBTB1, RHOBTB2, RHOBTB3, RING1, RNF10, RNF103, RNF11, RNF111, RNF112, RNF113A, RNF114, RNF115, RNF121, RNF122, RNF123, RNF125, RNF126, RNF128, RNF13, RNF130, RNF135, RNF138, RNF139, RNF14, RNF141, RNF144A, RNF144B, RNF145, RNF146, RNF148, RNF149, RNF150, RNF152, RNF157, RNF166, RNF167, RNF168, RNF169, RNF17, RNF170, RNF175, RNF180, RNF181, RNF182, RNF183, RNF185, RNF186, RNF187, RNF19A, RNF19B, RNF2, RNF20, RNF207, RNF208, RNF212, RNF213, RNF214, RNF215, RNF216, RNF217, RNF220, RNF24, RNF25, RNF26, RNF31, RNF32, RNF34, RNF38, RNF39, RNF4, RNF40, RNF41, RNF43, RNF44, RNF5, RNF6, RNF7, RNF8, RNFT1, RSPRY1, SF3B3, SH3RF1, SH3RF2, SHKBP1, SHPRH, SIAH1, SIAH2, SKP2, SLX4, SMURF1, SMURF2, SOCS1, SOCS2, SOCS3, SOCS4, SOCS5, SOCS6, SOCS7, SPOP, SPOPL, SPSB1, SPSB2, SPSB3, SPSB4, STUB1, SYVN1, TNFAIP1, TNFAIP3, TOPORS, TRAF2, TRAF3, TRAF4, TRAF5, TRAF6, TRAF7, TRAIP, TRIM10, TRIM11, TRIM13, TRIM15, TRIM17, TRIM2, TRIM21, TRIM22, TRIM23, TRIM24, TRIM25, TRIM26, TRIM27, TRIM28, TRIM3, TRIM31, TRIM32, TRIM33, TRIM34, TRIM35, TRIM36, TRIM37, TRIM38, TRIM39, TRIM4, TRIM40, TRIM41, TRIM43, TRIM45, TRIM46, TRIM47, TRIM5, TRIM50, TRIM52, TRIM54, TRIM55, TRIM56, TRIM58, TRIM59, TRIM6, TRIM60, TRIM61, TRIM62, TRIM63, TRIM65, TRIM67, TRIM68, TRIM69, TRIM7, TRIM72, TRIM73, TRIM74, TRIM8, TRIM9, TRIML1, TRIP12, TTC3, TULP4, UBE3A, UBE3B, UBE3C, UBE4A, UBE4B, UBOX5, UBR1, UBR2, UBR3, UBR4, UBR5, UHRF1, UHRF2, UNK, UNKL, VHL, VPS11, VPS18, VPS41, VPS8, WDSUB1, WSB1, WSB2, WWP1, WWP2, XIAP, ZBTB1, ZBTB10, ZBTB11, ZBTB14, ZBTB16, ZBTB17, ZBTB18, ZBTB2, ZBTB20, ZBTB21, ZBTB22, ZBTB24, ZBTB25, ZBTB26, ZBTB3, ZBTB32, ZBTB33, ZBTB35, ZBTB37, ZBTB38, ZBTB39, ZBTB4, ZBTB40, ZBTB41, ZBTB43, ZBTB44, ZBTB45, ZBTB46, ZBTB48, ZBTB49, ZBTB5, ZBTB6, ZBTB7A, ZBTB7B, ZBTB7C, ZBTB8A, ZBTB9, ZFAND3, ZFAND4, ZFAND5, ZFAND6, ZFPL1, ZNF598, ZNRF1, ZNRF2, ZNRF3
Column: 13045_2020_924_MOESM3_ESM.xlsx-Sheet1-Unnamed_0; 13045_2020_924_MOESM2_ESM.xlsx-Sheet1-Unnamed_0
Caption: Furthermore, we analyzed the single-cell gene expression profile of E**3**  Additional file 3. List of 574 E3 ligases expressed in different types of hematopoietic cells in the blood, spleen, and bone marrow

Genes (9): ABL1, ALK, BRD4, BTK, CDK6, HDAC6, MCL1, MDM2, STAT3
Column: 13045_2020_Article_924.nxml--Unnamed_0
Caption: 50% degradation (DC50), and in vitro and in vivo activities is shown in Table **2**  Targets and efficacy of PROTACs in hematologic malignanciesTargetALKBcl-6Bcl-xLBCR-ABLBRD4BTKCDK6FLT-3HDAC6Mcl-1MDM2PRC2SMARCA2/4, PBRM1PBRM1STAT3

Paper: PMC7384229
